Gene lists read by software from the paper's tables and supplementary files (Rummagene). Names were converted to human gene symbols, whatever the organism studied; row order is not kept.

Genes (14): FBXO32, TNFRSF11A, AKT1, SPP1, GAPDH, FGF21, MSTN, FOXO3, FNDC5, TNFSF11, VDR, FOXO1, FGF23, IL17A
Column: supplementary_material_ziae084.docx-1-Gene

Paper: PMC11273725
